Paper: PMC2396446
Gene lists read by software from the paper's tables and supplementary files (Rummagene). Names were converted to human gene symbols, whatever the organism studied; row order is not kept.

Column: PPAR2008-164273.nxml--Other_molecules
Caption: molecules, inflammatory cytokines, growth factors, proteolytic enzymes, adhesion molecules, chemotactic, and atherogenic factors [21–25] (**Table 1**)  Growth factors, cytokines, chemokines, and other proinflammatory mediators downregulated by PPARγ activation. PDGF-BB, platelet-derived growth factor-BB homodimer; AP-1, activated protein-1; NF-κB = nuclear factor-κB; NFAT = nuclear factor of activated T lymphocytes; STAT = signal transducer and activator of transcription; ICAM, intracellular adhesion molecule; VCAM, vascular cell adhesion molecule; iNOS, inducible nitric oxide synthase. (Adapted with permission from: B. Staels, “PPARγ and atherosclerosis.” Current Medical Research and Opinion, vol. 21, Suppl. 1, pp. S13-S20, 2005; H. A. Pershadsingh, “Dual peroxisome proliferator-activated receptor-alpha/gamma agonists : in the treatment of type 2 diabetes mellitus and the metabolic syndrome.” Treatments in Endocrinology, vol. 5, no. 2, pp. 89-99, 2006.)IFN-γiNOSPAI-1MMP-2MMP-9VCAM-1ICAM-1E-selectin
Genes (5): ICAM1 MMP2 MMP9 SELE SERPINE1
